Paper: PMC10710072
Source: Rummagene, which extracts columns of genes from supplementary tables. Genes are given as human symbols even where the study used another organism, and not in the table's order.

Column: pnas.2313356120.sapp.pdf-14-Unnamed_0
Genes (10): CPSF2, FIP1L1, CPSF4, WDR33, CTRL, PCF11, CPSF6, CSTF2, CPSF3, CLP1

Column: pnas.2313356120.sapp.pdf-15-Unnamed_0
Genes (5): CPSF3, CLP1, FIP1L1, WDR82, CPSF2
